Paper: PMC5721436
Gene lists read by software from the paper's tables and supplementary files (Rummagene). Names were converted to human gene symbols, whatever the organism studied; row order is not kept.

Column: HEP4-1-691-s001.docx-0-Symbol
Caption: Supporting Information Table 1  Click here for additional data file
Genes (127): RELN, ARHGDIB, SRPX, CD48, JPT1, NIBAN1, ASPN, PRDM2, PEX3, LOXL2, CYBA, GNA12, PDLIM1, SPECC1L, CSK, PRKAR2B, DCN, STK38, MXI1, CLSTN1, DHX32, KHDRBS3, FKBP7, CLPB, ATP6V1H, ABHD2, DAB2, IL13RA1, MYOF, CCND2, LOXL1, GSN, SMPDL3A, CUL1, PACSIN1, TIMP1, RAB27A, FSCN1, NSG1, COL5A2, BPI, ARHGAP15, KATNA1, CLEC4F, PDE5A, BASP1, SDC3, VASH1, AXL, SAV1, SLC25A36, TCF4, RAB31, GPNMB, TNFRSF21, DYNLT3, PIP4K2A, MYL12A, BCL2A1, CEP170, KANSL2, ME3, DCAF7, SLC46A2, PARP11, ABRACL, CYBRD1, CELF2, DOCK11, DSE, H2BC17, SLC44A2, GSPT2, ETFDH, SIGLEC5, ATP1B3, LYZ, LPCAT1, WIPF1, RGS10, GNAI2, UNC119, HLA-DQB1, POSTN, PLIN2, CCL4, SPARC, SLC11A1, FKBP1A, CIAPIN1, EDNRA, CDC42, ADAMTSL4, CMTM3, TRA2B, ADA, SRP54, SRGAP3, ATP2B1, RAC2, RANBP3, EXOC6, SLC25A46, DHFR, POLB, CAPZA1, SNX2, ETS1, SELPLG, MS4A7, SRSF3, ANXA1, OAZ3, HLA-DRA, CD38, FERRY3, COL1A2, VIM, ABCE1, PPP1R12A, SLC6A16, IL12RB2, COMMD3-BMI1, MSN, PTGS1, EDNRB, P3H2
